Source: Rummagene, which extracts columns of genes from supplementary tables. Genes are given as human symbols even where the study used another organism, and not in the table's order.

Genes (10): CCL3 CCL3L1 CCL3L3 CH25H EGR2 EGR3 FOS FOSB NR4A2 ZFP36
Column: etm-11-03-0864.nxml--DEG
Caption: member 2 (NR4A2). Among these, FOS showed the highest node degree, which was 33 (**Table IV**)  Top 10 nodes in the protein-protein interaction networkJUNBPTGS2EGR1EGR2NR4A2

Genes (5): ATF3 FOS FOSB IL6 JUN
Column: etm-11-03-0864.nxml--Node
Caption: member 2 (NR4A2). Among these, FOS showed the highest node degree, which was 33 (**Table IV**)  Top 10 nodes in the protein-protein interaction networkJUNBPTGS2EGR1EGR2NR4A2

Genes (5): EGR1 EGR2 JUNB NR4A2 PTGS2
Column: etm-11-03-0864.nxml--Node_1
Caption: member 2 (NR4A2). Among these, FOS showed the highest node degree, which was 33 (**Table IV**)  Top 10 nodes in the protein-protein interaction networkJUNBPTGS2EGR1EGR2NR4A2

Paper: PMC4774345
